Paper: PMC7605704
Gene lists read by software from the paper's tables and supplementary files (Rummagene). Names were converted to human gene symbols, whatever the organism studied; row order is not kept.

Column: pone.0241719.s002.docx-0-Unnamed_0
Caption: **S2 Table**  Associations between serum and BALF biomarker levels.CCL: CC chemokine ligand; CXCL: C-X-C motif chemokine; Fas-L: fas-ligand; IL: inter-leukin; TNF: tumor necrosis factor; TNFSF14: tumor ne-crosis factor superfamily member. *p < 0.05.(DOCX)  Click here for additional data file
Genes (10): CCL17 CCL3 CCL7 CXCL10 CXCL11 CXCL9 IL10 IL18 IL6 TNFSF14
